Paper: PMC13753672 (part 28 of 61)
Source: Rummagene, which extracts columns of genes from supplementary tables. Genes are given as human symbols even where the study used another organism, and not in the table's order.

Column: PTR-40-6154-s001.xlsx-Sheet1-Unnamed_71
Genes (2325): LPP, ARHGEF17, RBM3, LRP2BP, FN1, PYGO1, DHX58, PRSS23, NAA38, KIF21B, ABCB8, GREM2, PLXNB2, CDC42EP5, MAGED2, LYPLAL1, CCDC163, GARIN1B, EGR1, PBRM1, PLA2G7, DNAAF3, MSRB2, CBX3, COXFA4L2, RAB3A, CCDC148, OSGEP, EID1, SMIM19, MMP2, SLC43A1, SPAG5, HP, SPON2, ANGPT4, IGLON5, POC1B, ZBED6, TRIB2, HMGB3, VMA21, IFT80, ADAMTS9, ABCD2, TMEM263, TBC1D32, DTX3, METTL15, ITGA2, CLU, CORO2B, SNED1, MTUS1, CCND1, GNAI2, ACSS2, ZWILCH, CARD10, F8, ATRX, CSGALNACT1, PFKFB1, MASP1, ENTREP3, FOXRED2, EPHB6, ZC3H12A, HOXC13, SMIM1, HMMR, DAG1, CAND2, VGLL4, WDR90, PARP11, EVI5L, PTPN14, SLC10A6, MYCL, CD80, BICC1, VILL, SYNE1, PRKAG3, GHR, RSRC1, CCNA2, SIX5, DEPP1, CCDC62, C3, PDLIM5, PRODH, CEP131, IFT122, SPARCL1, UNC93B1, WNT4, AKR1B10, NXF3, P4HA3, HOXD3, PRELID2, CXCL1, LIX1L, GLI3, ITPKB, S1PR2, YPEL4, P3H3, ATP2B4, SLC6A7, KRT83, DDR1, MYL9, PRKN, CD47, ARMCX1, HSD11B1, TARS3, ZDHHC9, ARAP3, TTC32, FBLIM1, ANKRD35, ADAMTS5, AGT, PARPBP, TUBB2B, ABHD14B, PRRX1, ABI3BP, WDPCP, HELZ2, COL1A2, PCDHB13, TRPS1, RAB30, OSMR, PLAC8, FOXO6, SFMBT2, LRRC55, SACK1D, DGUOK, GPR173, LGALS9, UEVLD, LIPG, PPL, RBM20, TCEA3, PCDHB11, LIFR, VWA8, FLT1, RPS9, TMC4, ZBTB12, ARL11, RHOU, PFKL, PARP16, S100A4, NPR3, MSI2, SPOCD1, SCN2A, KXD1, NCAPH, ABHD18, PTK7, CRYBG1, PHYHIPL, ITGB3BP, NFKBIE, TG, SMARCC2, FAM8A1, ANKRD34A, ISOC1, IDI1, NRBP2, SHISA4, SERTAD4, IDS, KCNN3, PLAU, NPR2, PRKCA, COMMD1, PLCD1, EIF2AK2, PCDH18, H2BC9, FAM156A, H1-3, PKP2, LBH, GDPD3, PPP3CB, PRKAR2B, FUNDC1, BST1, RASSF2, MUC1, PSRC1, PEX11G, HAUS1, PROKR1, GLI1, ETV1, PLPP3, ESCO2, CHPT1, ITGA2B, GLOD4, PEAR1, SOX5, PDGFRA, CLSTN1, CYGB, IL6ST, PAPSS1, LGALS1, BCL3, FSCN1, GXYLT2, SEPTIN10, WDR35, FSTL1, IGSF9, ABCA9, IDH1, FXYD3, IL13RA1, TMEM63A, COL4A5, MYL6, DSTN, CAVIN2, BGN, UBE2E2, H4C11, TBC1D9, PWWP3B, PTTG1, IFITM2, IFT25, HYI, ADARB1, STARD10, CRYZL1, PRPS2, PARVA, RASL12, NPDC1, FBLN5, SPC24, CALHM5, ESYT2, TRPV2, CYP11B1, SLC38A4, MMACHC, APOBEC1, LPIN1, BDKRB1, XKR5, COQ8A, STARD4, PRRG1, CCN2, GULP1, VEGFB, CDC25C, LGALSL, SSBP3, SOX12, IL6, FKBP14, SLC18B1, NCKAP5, CIB2, KSR1, SYTL2, APOOL, BMP1, TCP11L1, ACADSB, UNC13B, GALNT15, THBS3, TMSB4X, PCMTD1, DENND2A, KRT19, WLS, OTUB2, CPE, TSC2, ULBP1, PAQR4, SMPD3, KIF20B, RSU1, GLIS2, CRACR2A, XXYLT1, S100G, WDR19, CYP7B1, ADK, NRGN, RGS12, ATL3, CXCL16, TNS1, SAMD9L, TMEM258, MGMT, SLC46A3, NPY1R, PCDHGB2, RRM2, MAPK11, PDGFB, PCBD2, F5, PTGER1, BMAL2, PBK, WIPI1, ORM2, PAFAH1B3, SPRED3, RAB3IL1, AGAP2, CGN, LAMB3, RORC, FAM107A, PILRA, IGF1, ANAPC5, PFKFB3, CAPRIN2, DSE, FXYD1, C1QTNF5, HCFC1R1, CROCC, PCCB, TGFB3, ZFP90, KIF18A, TSPYL4, SPACA6, GAS1, LRPAP1, EEIG2, MCRIP1, RGS2, B4GALT2, SCN7A, CKAP2L, RNASE4, NPNT, ISM1, RTKN2, FBXO5, LGI4, NUAK2, EFNB1, SULT1A1, TYSND1, CHD9, DOCK1, ECSCR, HGF, LENG8, JADE1, GSTZ1, B3GNT9, PTS, CENPE, PDHA1, CARMIL3, CENPF, NEK8, NRP2, BCO2, CD248, SLC15A2, ARAF, DZIP1, RASL11B, PSMB10, FMC1, ACVRL1, UBE2L6, BBS1, HMGXB4, RAD54B, PXMP4, IL34, CX3CL1, COL8A1, SH3BP5, NUDT17, MATN2, GAS2, LFNG, CAPNS2, TSPO, RASSF4, IRF5, FAM13C, TTC28, TPM1, CCL8, PHKB, NOD1, COL28A1, MTERF2, ANK3, FNDC7, SH2D3C, HACL1, CHST3, ANPEP, PJA2, CENPB, TEAD3, EPM2A, PCDHGC5, PLD1, NTN1, DIPK1A, GPSM3, ATOH8, DNM3, MBNL1, CPT1C, MOSPD2, MRPL23, DPEP2, NACC2, SEC16B, FKBP8, TRIM68, SMOC2, PEG3, MRPL33, ENAH, TRIQK, PKD2, DNM1, GEM, TZMP1, PLPP5, GNAO1, TXNIP, PCNT, TIAM2, FAM124A, ORC3, SCAPER, THY1, FYCO1, TLE2, ADAMTS6, EPB41L3, MOV10, ADAMTSL2, APBA1, AGRN, JADE2, ENPP3, SEMA4G, SIRPA, ALPL, SC5D, APLN, CRISPLD2, NFKBIZ, LCN2, RGL1, NEDD9, KATNAL2, GNB4, CBR4, ATP2A3, RBP1, FRAS1, SPAG7, MBTPS1, RACGAP1, IL18, GPHA2, SAMHD1, CCDC90B, INSIG1, CD33, TSC22D3, COMMD10, BCL11B, WDR6, SH3BP1, CHST12, PIAS3, NEGR1, PRR12, CFB, CTSO, GIPC3, FDXACB1, SCARA3, IFI27, COQ2, KMT2E, GPR176, IZUMO4, BORCS7, DLK2, TMEM191C, MPPE1, MTHFD2L, MVD, HSD17B7, PARP9, STARD13, SPEG, PDGFRB, HIVEP3, AIPL1, SH3BGRL, MID2, MAPK8IP1, MECOM, ZBP1, RAP2A, CDC20, SNAPC5, NAXE, GP1BB, CNRIP1, SLC25A23, PTOV1, LTBP2, WNT2B, GABPB2, MND1, PDCD4, DLK1, DPEP1, RCCD1, PPARGC1A, ANK2, MTSS1, COL6A1, BORA, CDKN2C, AACS, PTK2B, PCDHGC3, CTXN1, GTF2I, RARRES2, HACD4, CUBN, TAP2, KIF24, SLC39A13, PDZD7, NCAPD2, KIF23, RIPPLY1, FABP5, PHACTR1, PSME1, TPM2, ARRB1, NDUFV3, ANKRD44, RYR1, SMARCA2, CEP55, TRAF3IP3, HCN3, KRT13, STAP2, FDPS, VAMP2, EHD3, CAVIN1, RCN1, FAM168A, TLN2, AFAP1L2, PHKA2, SCD5, ECHS1, FLYWCH2, USP11, KIF7, PML, LRRC27, CTNNBIP1, PLEKHF1, CAMK2A, SERPING1, SCRN1, DPT, PPBP, KIF6, SGCE, RGS8, SESTD1, GPX1, CCN4, CCDC159, PLK1, RGS11, MPST, ELOVL6, CELF5, FBXL2, ROPN1L, BCL9L, COL6A3, IQGAP3, COX20, CDKN2A, ZDHHC2, ARMCX2, CD46, MRGPRF, PEG10, ANGPT1, PIGN, DCXR, HRCT1, SUSD2, KLHDC8B, ALDH1L2, CENPP, SPTBN1, RBMS2, TROAP, VEGFC, NOTCH1, GLT8D1, CEP89, BDH2, ABCC3, MBD4, DRC2, ERCC6L2, ARHGEF28, MYO9A, TLCD3B, CCDC17, PLCB3, ZFHX4, FKBP9, PPFIBP1, TDRKH, SH3PXD2A, CLEC2D, LDHB, RABGAP1L, GBP6, FAM117A, FLNA, COL18A1, PCDHGA4, RBP2, NLRP2, PTMS, MACF1, PTGIR, MARCKS, DLC1, BNC2, RCN3, AURKB, TM7SF2, TIMP3, GAS7, FAM229B, ANXA3, DCLK2, ARHGEF39, PATZ1, SBF2, MGP, PPP1R1B, TMEM119, ALDH3B2, LRCH2, SPN, ARFGAP3, TNS3, TET2, VMAC, CDC42EP1, SVEP1, FBXL16, RHOV, GNPTAB, CERS4, TNFAIP8, RRAS, DRC10, SLFN5, PRR11, CATIP, ORM1, HHAT, PAM, FAM193B, SHROOM3, SLC5A9, ABCD1, TMEM219, TNFAIP3, GGN, IGFBP6, DLX4, PIF1, EIF4E3, EXOC4, GPR135, NEDD4, GRIA1, ESR2, DPYSL3, HYKK, LMO4, TM7SF3, NMI, GDPD2, LURAP1L, MAPT, C1QTNF1, SLC35D4, NMRAL1, PIANP, SP100, BABAM2, DDO, BACH2, TCP11X2, SSPN, MSRB3, MMP28, WDR41, TGFBI, XAF1, SELENOP, SH3D19, SYNPO2, TMEM9, MAP2, SULF2, ZBTB7C, AEBP1, PDK1, CHURC1, IFIT3, MAOB, SPIDR, SNAPIN, VCL, PRICKLE1, NLGN2, DUSP15, MACROD1, GJB5, BST2, IQSEC1, COL5A2, RAB4B, CAMK1, TMEM8B, RNASE10, LSP1, RIGI, CAPN6, LY6D, ZCCHC24, CALM3, CCDC184, HSPA12B, PIEZO2, XTBD1, CEACAM1, PDE8B, CDCA3, CHST1, FKBP3, CCDC80, MVK, CCDC74A, ANKLE1, APOD, PLSCR3, NAA10, BUB1B, POLA1, PLSCR4, ADAMTS7, FDFT1, ISLR, KLF13, FANCD2, DRP2, ANKRD37, RAB32, GPC4, SH3GL3, TCN2, TNR, PKIA, CNN2, MBLAC2, CNTNAP1, ADAMTS16, ITGAE, TRAPPC6A, C8G, SRGAP2, TLR7, PPFIA3, IAH1, NREP, STON1, PDGFRL, SREBF2, ZFTA, CDKN1B, COLQ, ATP5MC2, ADRA1D, TNFRSF25, ID1, PYROXD2, PROSER3, PFKP, OBSL1, SCD, TNS2, UBA7, SIK1, MEGF6, CENPL, BMPER, OXCT1, DAAM2, EPHA4, LGALS4, MSMO1, GBP3, FHL2, HOXA3, ZMYM3, INAVA, FBXO31, FAT4, DEPDC1B, PRDX4, ADGRD1, IGFBP7, RREB1, NICN1, CACNA1C, CAVIN3, PMP22, RNF144B, APOL6, PLXNB3, EFNA5, S100A1, STEAP4, UBD, ITGA1, NIBAN1, DLX1, TGIF2, GSDMD, NRG1, TMEM44, MMP9, PCDHGA3, CRACD, MTURN, PIGP, CCNG2, IFI44, VPS9D1, ANP32A, ZBTB8A, ZHX1, AMOT, GBP4, PAK3, PARP12, LOX, LAGE3, GAMT, KAZALD1, FBLN1, CLIP4, EHD2, RPL3, IGF2, TMEM260, SLC2A9, SAMD5, NOL4L, MACROH2A2, IRF9, ZAN, POGLUT3, ALDH18A1, MYO18A, MAP4K3, KRT7, NCKAP5L, PCDH19, ZC3H12B, GRPR, CCL7, CEP63, SLC12A5, ONECUT2, NARF, IRS1, CDK1, TGM2, MED11, TMEM45A, SLC12A2, VWA5A, GALNT18, IL1R1, MEIS1, DSCC1, NFIB, TNC, SPATA2L, SETBP1, PER3, MCCC2, NPR1, PREX2, NDUFB11, KIRREL1, STXBP3, KANK2, CERS1, TSPAN11, ZFP57, MAP4, TEP1, KIF26B, ANXA1, EOGT, MCC, SLC8A1, TENT5B, RPL22L1, REP15, FER1L5, GGT6, MFAP5, HDAC11, PFKM, ASPN, B3GALNT1, METTL5, CLCN6, KNL1, UPK3B, CP, EBF1, TCF19, CDH11, TSPAN18, LDHA, CIC, AHDC1, APBB1, GRHPR, ARHGEF15, FAM20C, SESN3, MR1, NFIX, AQP5, BIRC5, ARHGAP19, KLHDC8A, ITGA6, CENPW, CEP72, NIPSNAP1, CLVS1, TIA1, NDRG1, IRF7, ATP1B2, SNX14, ACTG2, EFCAB3, DIRAS2, GALNT9, CHRD, PCDHB5, ERG28, RASGRP3, CXXC4, DIAPH2, RGS4, TNXB, NPFF, HDAC10, ANAPC13, TNFSF13, DACT3, CEP250, NFIA, ENO2, TMEM123, LAMA4, PORCN, VAMP5, XPNPEP2, CALU, PRKACA, SHROOM1, ACKR3, WDR72, TSPAN32, PAPPA2, LRRC45, ALG14, LSM4, FERMT2, FIGNL2, SLC29A1, PPEF1, LPL, TACC3, PLEKHG5, DISP2, OPHN1, PDE4B, DUSP23, METTL27, SHPK, SMAD6, PCDHB12, PPP2R3A, TUBB, SORBS2, SMAD9, CNGB1, GAS6, MN1, BICRA, AOC3, AXL, ADGRE5, CXCL5, EPB41L2, TNFRSF14, CNGA2, ZFP36L1, RTL8C, AQP1, R3HDM2, NDN, PTGES3L, SULT6B1, DZIP3, SOX11, GYS1, AP1S2, E2F7, H1-2, DBN1, TBL1XR1, LMO7, PPA2, SPATA24, PDE5A, CCND2, UNC13A, DYNC2LI1, LOXL2, CYP1B1, PYCR1, CASK, ARSB, PGBD1, RTL5, ADGRB2, PRICKLE2, SLC4A4, KCTD17, CD38, KYAT3, ZFAND1, CARNS1, MAGEE1, NOTCH3, BNC1, KIF2C, PCDHGB1, SOD3, ABHD16A, CDON, PCDHGC4, PLXNA3, TST, BOC, WWOX, MINDY2, OCRL, MED16, SEPTIN8, HEBP1, ZDHHC1, PCLAF, HDX, FAM43A, MATN4, RWDD3, CACNA1G, PDE3B, DECR2, ALDH16A1, MAN1C1, PSD4, MYO1B, PLEKHA4, NUDT18, LIMD2, MYADM, THPO, ARHGEF40, ACACA, FHL1, PLCB4, ERAP1, SORBS3, NR2F6, PPM1H, PALM, PEX7, PCDHB7, MIS18BP1, TUBA1A, EEF2K, CCBE1, CD24, TTC3, ZZEF1, PLA1A, NNMT, BCORL1, CSRP1, GPR162, TMEM218, ITGB4, ADAM23, AKAP12, AKAP7, SELENON, SIAE, GABBR1, TMPO, GLT8D2, FAM227A, TNNT3, MX1, FKBP11, ACADM, CLDN9, ACTN3, MGST2, C1RL, CRYZ, TTYH3, LCP2, STC1, JAM2, PSD3, RAB40B, CDK5RAP3, GSTM2, RAPGEF3, ITGBL1, SPARC, TCAF1, SH3TC2, COL5A1, TEAD1, KLF8, TCEAL1, SCARF2, EHF, SEMA3C, CSF2, LRRC75A, ECH1, YDJC, SLIT2, LMTK3, GLIPR1, MAB21L3, NEK6, TRIL, PHPT1, SORCS1, PLAT, CAV2, MKI67, DRC8, CREB5, DACH2, FAT1, USP18, RAD51B, KDELR3, SHANK2, CASP12, SELENOW, TRPV1, MYH10, PLEKHG2, CLMP, CELF3, PRR33, CDC42EP3, RBBP9, NEURL3, CASP4, CAPS2, SAP25, CCNB2, TPM4, PCOLCE, PCMTD2, MCTS1, ANXA2, BPHL, PCDHB14, TFPI, TAGLN2, FMOD, NNT, FZD4, NCOR2, ECHDC3, P4HTM, CABP1, ACAT1, THBS2, TMED3, LPCAT2, NAALAD2, CDKN2D, WT1, AQP3, MPP2, JARID2, SENP7, AFF3, PCDHGA8, CEBPD, ID4, TTC8, SEMA3B, TRABD2B, PKMYT1, OAS2, MCAM, KLF7, DENND2D, TBX15, MRPL24, CTDSPL, MGLL, THBS1, C4B, PRELP, TRERF1, IRAG1, DLGAP2, LCLAT1, BRCA2, CEP112, ENO3, PDZK1IP1, H1-4, GJC2, MICAL2, PRSS27, EVL, ALPK1, NTPCR, PSMB9, ZNF423, ARVCF, PI15, MAML3, SAPCD2, NUDT14, RFX1, TBC1D4, MAMDC4, ADAMTS12, MID1, AICDA, LANCL2, COX6A2, FAAP100, AK3, CCDC152, ENPP5, USP2, PLEKHA2, NOL7, OLFML3, RAB27B, DOCK11, ARHGAP11A, ATRAID, CAMK1D, LIMA1, GPR17, UPK3BL1, STK38L, PPP1R3B, EFHC1, YPEL3, AK5, CDH17, ITGA11, BAHCC1, PROX2, PNISR, ANKRD13D, ZC2HC1A, BNIP3, TMEM256, FCHSD2, HMGCS1, CPED1, STC2, KLK10, PLP1, NSDHL, RERG, NGLY1, PPP6R2, HJURP, CCDC8, KLHL23, EVA1B, VPS28, IL1RN, FILIP1L, MELK, RALGDS, TMPRSS6, AHR, MFAP4, GBP2, SLC25A17, TGFB2, PLSCR2, CCDC102A, RUSF1, RPGR, PLXNB1, CPEB2, CIP2A, CTNND1, FANCL, ABLIM1, HSPG2, CAV1, LPAR4, PLXNA4, SRI, ADCY6, PCDHB10, SEMA6D, ARHGAP20, FOXS1, FHIP1A, KLHL33, ARMC2, OLFML2B, ANXA8, IFT88, PSMB8, UBTD2, HDAC7, MGST3, ACSL3, SNX32, ZFPM2, TNIP1, ERICH3, TNRC18, INHBA, CENPX, MXD3, ASAP3, PPOX, DNAJC19, PGK1, FOXO3, SLC25A24, SNX18, CHN2, VIM, CXCL12, SLC44A1, ACAT2, ARHGEF25, ATP11C, CBX8, SH3RF3, MEIS2, KNTC1, GLI2, POLM, PLEKHG3, MIIP, PI16, KMT5C, PXDN, PLAG1, MEDAG, POLR3GL, ARHGAP33, ECHDC2, NR1D1, NOX4, PIGBOS1, EGR2, ZC3H6, FCGRT, CPT1B, STAT1, NCAPG, KIF14, PPIC, VCAM1, PCDHGA6, DQX1, LTBP4, GPC3, PITPNM3, OAT, SKA2, MPEG1, PCDHB4, TLN1, LDHD, SYNE3, PBX1, EDN1, IDH2, COMP, DES, SPP1, WNT5A, DENND1A, RAB36, TMEM176B, ATL1, DNER, BBC3, SYNE2, KIFC1, TGFB1I1, EPB41L4B, FLT3LG, ALDH6A1, RAB11FIP2, FST, SYNM, SGCA, GPR153, PHYH, ALOX5AP, UNC13C, PTH1R, RIN2, CETN3, ATG16L2, SYT13, TET1, FEZ1, CREB3L1, DCHS2, MX2, MICAL1, CMPK2, SGO1, HAS2, GLDC, CCSAP, HOXD8, PVRIG, ASPM, SH3KBP1, GSAP, COPZ2, PCDHB15, LRGUK, COL27A1, NR2F2, SCARA5, PRRX2, RGS5, SEMA6A, TLE5, PAPPA, SLC9A9, EDNRA, NME4, ZMAT1, NCALD, TBC1D9B, C12orf57, HAUS5, TLR1, TAS1R2, ID3, FAM162A, MYO7A, ME3, LMOD1, NTN3, PDE1B, EFCAB11, KIF22, PTPRF, MEX3A, PROB1, MTSS2, MORC4, ATP8B2, TPI1, CLDN19, SVIL, CCL20, EPOR, TLR6, STYK1, PDE1C, COL20A1, PCDHGB6, HOXD4, VCAN, FAM20A, NUAK1, COL5A3, ADGRG6, WDR13, IFITM3, CCNB1, SEMA3F, PELI2, KIF4A, IDH3G, FAH, NYNRIN, LDB3, SCG5, TENM4, ICAM5, SLC25A4, STRA6, APBB2, IMMP2L, PRKD3, WFDC12, IFT81, TMEM175, HERC3, LAMA5, ANLN, BMF, PTX3, FLOT1, SLC2A13, SCLT1, ZGRF1, E2F8, LASP1, FNDC10, CACNB2, MAN2C1, GPRIN3, ENOX1, NFATC4, NAALADL1, TCF25, COL4A6, SYNGAP1, LEPROT, ZBTB37, EMILIN1, ACTG1, SAT2, NRM, RXRA, TSPAN7, OPLAH, RFX5, CISH, HSF2BP, DEK, DGKI, CALD1, PID1, SEPTIN6, MAGT1, AGER, SMARCA1, GNG12, GPSM1, GMDS, MSLN, ECE2, ALG6, CXXC5, WNT6, LYNX1, F3, RBL2, PCDH7, PALLD, RNF150, ARSJ, ANKRD1, IFITM1, GYPC, NEMP2, LHFPL6, XRRA1, ZBTB16, TUSC3, ACY3, KIF11, MAPKAPK3, CDH13, CFAP46, SHANK1, ASPA, ADAMTS1, ZKSCAN7, MICALL2, SNCG, OGN, ODF2, APLP2, LCK, EML2, SMC4, TLR3, KIRREL3, RNF144A, TMEM176A, VKORC1, NENF, KAT6B, INPP1, TCF4, AP3S1, TAGLN, PXYLP1, KNSTRN, COL11A1, HIPK4, GFRA2, FGD2, FER, PRICKLE3, TOP2A, ABCB11, IGFBP4, GGTA1, SERPINF1, TBXA2R, PLCB1, H2AZ2, P2RX3, POFUT4, FADS2, ZFYVE21, LBP, NHERF2, HIC1, CELF2, NOS2, THRA, CRLF1, RAC3, PCDHGA2, KLC3, SEPTIN11, LY75, MAMDC2, BCOR, PTPN13, VLDLR, ACOT1, PRC1, MRC2, FZD1, GDPD5, RTL1, SP140, CALML4, CDC25B, PIPOX, PROS1, TECR, DHRS9, CALCRL, SDSL, TGFA, WARS2, PIMREG, ALDH5A1, CRIP1, RIN3, INHBB, PCCA, SNN, FANCC, PTGFR, GRAMD2A, PRCD, MAP2K6, CFAP100, RUBCNL, HSD17B14, GRIK5, NAGK, B3GLCT, EMC9, CAPN5, ASS1, ARNT2, ARMCX4, KCND1, AOC1, LIN28B, PDK2, ADAMTS10, KLF3, DELE1, HTRA4, ZNF414, SLC2A10, KALRN, THRB, OAZ3, SSC5D, CENPM, FZD2, GNG2, NIPA1, VEPH1, CCDC82, ZMYND15, CTSH, AKAP11, PGGHG, EML1, TMEM14A, NCAM1, UNK, AKAP13, ILK, FKBP1B, FADS1, TIAM1, MAPK3, DRAXIN, AMOTL2, C2CD5, MRAS, FGGY, ENG, FGFR2, ACTA1, TK1, PLEKHA6, FARP1, CD34, RNF213, SPATA6, ISG20, NAB2, CCDC39, CPLX2, PTGIS, NHSL1, LY6S, TNMD, PCDHGA10, PABIR2, HSPB2, ATP6V0A4, MEX3D, S1PR3, CAPN1, ABCG2, GCAT, DLGAP5, SLC2A6, COL17A1, CEP128, TAPBP, ASAH2, MMAB, RARA, HEMK2, CCND3, RECK, FAR1, NFKB1, LOXL3, TIMM17B, ADGRA2, PLP2, PODNL1, NHSL2, ADAMTS15, PHF19, PLEKHH2, PANK1, FBLN2, GLRX, GLIPR2, NFATC2, EGLN1, DEPDC1, MAN2B2, SNAI2, FMNL2, APP, CDCA2, KRT15, NHS, TNNI3, PRUNE2, VGLL3, OSR2, KCTD15, PAOX, COL3A1, ADAM12, ATF5, ZMIZ1, LAMB2, MXRA8, TGFBR3L, GPC6, SSBP2, NDUFA13, TEX9, DRAM1, SH3RF2, MAF, LY6E, SERPINB8, TBX6, DCN, DDX60, SLIT3, PPP1R3C, KPTN, CYFIP2, ARHGEF10, CLYBL, KIF15, LAMB1, SGCD, CDCA7L, RGMA, CCDC92B, CYP46A1, GPR85, COL6A2, CROCC2, RASL11A, PPM1M, HID1, NT5DC2, DIAPH3, LRCH1, SPTSSA, PPP3CC, PRXL2A, S100A13, CD74, TBC1D8B, PTPN6, SPIB, KCNK3, IDUA, ABCA4, CACNA1A, PTGFRN, CASP14, POSTN, TGFBR3, WNT10B, PCDHB9, ROR1, PLEKHS1, CTDSP2, SLC25A12, LRRC32, IFT43, GBP7, CCL11, A4GALT, FUNDC2, BASP1, ALDH3B1, MDFI, GGT7, CBLN3, DLG4, PHF21A, MPND, KLK14, MRPL54, KCTD14, SYNPO, IL3RA, CCDC28B, KIF13B, TXNRD2, THSD7A, MAN2A1, PTN, FOXM1, ARHGEF19, PAWR, STX1B, PCK2, FAM114A1, RHOJ, SPRY1, NAPSA, OSBPL1A, DOCK4, TNFSF12, EPB41L4A, GRB14, CKAP2, SLC50A1, ADHFE1, SLC18A2, NDUFS4, OIP5, OMD, SIRT5, TSLP, SSBP4, DUSP8, GPX7, FLOT2, PCDHB8, FANCI, PRR22, SYCP1, TAP1, TIPE1, TRMT2B, DCLK1, NPAS4, PKP1, ADNP, LDLR, LCA5L, KIFC3, SELENOM, COLEC12, PHETA2, TRO, ANG, STAT5A, IL1RAP, CRYL1, PLEKHG4, SARDH, CIT, SERPINE2, PAXX, ITGB3, PCDHGA12, EPAS1, XBP1, CTBS, PLAC1, CBX7, KRABD3, KHK, ADAMTSL4, S100A11, SDC3, RUNX1T1, CASP7, PDE1A, FGF7, SPC25, TEAD2, ATP5IF1, NRN1, CLMN, ACTA2, ANXA6, MMP19, FOXP1, NPAS3, LTO1, STEAP2, TPX2, CCN5, ADAM33, CLDN2, HMGN3, HEG1, FNDC1, MEIOB, ULK2, SQLE, OGT, CDKN3, NCK2, GREM1, RBMS3, PRRC1, MAN2A2, MXD4, CYB5R3, ABCA1, BEX3, IKBIP, CSAD, RAPGEFL1, KIF20A, ABRACL, CNTLN, GNG11, NEIL3, RFTN2, PSD, ECT2, AJM1, PSCA, CAMKK2, S1PR1, ACOT11, ZBED3, CPQ, ERLEC1, LRBA, DACT1, SOX9, SFRP2, DDAH2, NPHP3, LXN, RHOBTB3, CXCL17, CFAP69, TFAP2A, CNIH2, ATP7B, GJA5, CCNI, OSR1, ITIH2, GPRASP3, GPER1, ARAP1, DTNA, R3HCC1, HEXD, FBXO48, CLN6, GPSM2, RAB3D, ARHGAP18, CSRP2, SLC16A4, PNLDC1, GRK5, SCN10A, MUSTN1, MYLK, SAMD14, DGLUCY, MAB21L1, MAML2, LST1, ARHGEF9, SOCS2, IKBKE, VNN1, CDK14, GATD3, ARHGAP29, ADAMTS2, ATXN1, PDZD4, GDA, DDR2, S100A16, SNX25, SCP2, LSS, TMEM42, OTX1, SH3TC1, SH3PXD2B, CD109, EGFL7, FAS, PDZRN3, AZIN2, GNG7, PMVK, PLTP, BTBD2, RBM43, PDLIM2, BLOC1S1, GFRA1, GPR88, MED13L, MSRA, VDR, BIRC3, ZKSCAN2, POLK, PRDM11, KIZ, SHCBP1, LUC7L2, LCTL, SPATS1, HMGCR, PBXIP1, GMPR, GUF1, NOG, GLIS3, CCDC122, DIP2A, TNFRSF18, LRP1, SLC16A3, AMT, HOXA2, PAK1, ANTXR1, CENPA, CETN2, PHYHD1, CHD3, HMGN2, PARP14, RAB7B, LGALS2, RTN4RL2, HSPA12A, ADAMTS14, PTCH1, ZKSCAN4, CREB3L2, UPP2, DHCR7, LRRC17, TRIM65, ADGRL2, CYB561, CDKL5, MUC2, PCYT1B, NAPRT, KAT2B, PCDHGA1, FAM135B, NANOG, CENPN, CHST15, NUF2, CCL17, NUSAP1, RP2, G2E3, EVC, ADAM19, LRP5, FAM171A2, GSTT1, MASTL, RNASEL, JAK3, TNFAIP6, PRND, ZFR2, ARHGAP23, GALE, HTRA3, CCDC34, ITM2B, PCYT2, COL16A1, MGAT3, NTRK3, PCDHGB4, CEP135, LGALS3BP, FBXO32, TMEM86B, RTP4, SLC66A3, GM2A, CTPS2, TCF7L1, TTC7A, PIGB, TTK, AGBL5, TMEM107, GEN1, FKBP2, FANCA, LRRC75B, SFI1, GBGT1, STAT3, VEGFD, SDC2, SEPTIN5, SFXN3, DHCR24, TRIM59, SMIM40, GPR146, LNX1, MLLT3, PCDHGA9, NPEPL1, LRRC4C, ANKRD55, CDHR1, MAGI3, PCDHB16, SLAMF8, CD82, NEXN, UBE2C, PALM3, FLRT2, FBN1, DNAAF9, RAB6B, TAF9B, CYP39A1, MRNIP, TLR2, MRTFA, UROC1, ZBTB4, EBF3, PKNOX2, IKZF2, PRSS53, COL1A1, TMSB10, KLF12, FMN1, INKA2, PIK3IP1, FGF23, SLC1A3, DGKA, UTRN, KIDINS220, IGIP, DTX3L, KCNJ15, MTA1, HERC6, RNF207, CC2D2A, SYNC, HDGFL3, SELENOH, MT-ND3, H2BC8, PAPSS2, IQANK1, H1-0

Column: PTR-40-6154-s001.xlsx-Sheet1-Unnamed_72
Genes (1010): DLGAP1, CLCN5, CD68, TSKU, CIAPIN1, EXD1, PRXL2A, AMDHD2, UBAP1, TRMT6, NECTIN1, HBEGF, GPR63, CADM4, CCDC107, CD63, NCBP1, POGK, MLH3, SLCO4A1, TEKT2, SEPTIN1, TYMP, NUDT15, TMEM202, GRPEL1, KLHL21, HEATR1, POLR2H, UBC, RBM45, HIBCH, QPCTL, IQCK, MEGF10, SLC12A9, TOM1, HPDL, RNMT, UNG, TEX10, EARS2, ARL4C, OTUD3, ZBTB2, ACAD11, GPATCH3, P2RY2, CEBPB, MAST1, DNA2, SAT1, JMJD4, GLMP, CYP2U1, PNO1, SNX30, ABITRAM, WNK3, RHO, MAP3K13, UAP1L1, PRTG, SLC17A5, ZSWIM7, VWF, PSMD11, ARV1, ALOXE3, CASTOR2, PTP4A1, TOR2A, NT5DC3, VPS33A, VWA1, DYRK3, KTI12, NR1D2, KBTBD8, VAC14, CD53, JADE3, ARHGAP44, ZCCHC10, RRAGA, DUSP2, GSTT2, COX5A, LRPPRC, CCNT1, FBXO47, PRPF4, MOK, SLC15A4, RBKS, VGF, ABCC1, GSR, NIP7, BYSL, RBM19, H4C1, ADPRM, ASGR1, COMTD1, CMYA5, LRRC8D, GLA, MCM3, UMPS, PTRH1, RGS17, PARVG, GGPS1, HSDL1, SEMA5A, TOR1A, HSF2, DCST1, OIT3, HSP90AA1, NOP2, FASTKD3, PACC1, MPI, DUSP9, KNOP1, ABCC4, PTGES3, SLC22A23, OXTR, LIG4, PLET1, CSRNP2, SRXN1, TENT5C, LIN54, GIPC2, FOSL1, B3GALNT2, UTP4, NOP10, GLYAT, HAL, LYSET, ABCC2, MED10, DNHD1, UTP23, CREG1, NAA25, PHOSPHO2, PCTP, NRCAM, ATP6V0A2, ATP6V1C1, SELP, SLC35H1, UFSP1, PRICKLE4, CCDC86, TFRC, HMGA2, CDK5R1, ANGEL1, NXT1, RTN4IP1, RPP40, EFCAB6, SDCBP2, DNAJC28, AMPD3, CMTR2, CERS3, AVPI1, ZFP69, RPS19BP1, ADAM17, HSPA4, DPH2, BAMBI, MOCOS, TXNRD1, STRBP, LCOR, CDKL3, TTLL7, SLC35F6, TRMO, BLVRB, MTRR, CCDC78, TXNDC2, ENTPD5, SMAD7, AFG2B, MIEN1, INTS11, PSMC5, LAYN, SPNS1, LEPROTL1, RHEBL1, PSMG3, SRL, PARD6B, AMIGO1, NR1D1, NDUFAF4, GRHL2, FRAT2, CDK2AP2, SEPHS2, PDCD2, ALS2, CDNF, MDN1, FAM50A, TLCD2, IPMK, GLUL, SCML4, GAL3ST4, ORAI1, SLC5A6, CCDC92, MORC3, ABCB6, GLMN, LRRC14B, NAPEPLD, IGSF9B, GPAT3, ELFN1, MRM3, SMIM26, PSMD1, ABI3, TIGAR, B3GALT6, ATP6V1D, UROD, HOOK1, RAB43, NAPB, CD300A, PSME4, IL12RB1, ODC1, ALG1, INSL6, LYRM9, GRHL1, TWNK, TRMT61A, DNASE2, PDE12, BDKRB2, PGD, MYRFL, IDE, TMA16, GPC1, NLRP3, PPP1R15A, PGAP1, POLR3E, PRKAR1B, ORC2, NEK10, TMEM132A, EID3, ADSS1, FTSJ3, GCLM, CSRNP1, THNSL1, MFSD1, CCDC51, BPGM, CSTB, BLOC1S4, ESAM, MTTP, GPR137B, NUDT6, OSER1, FAM171B, CBR3, ATP6V0B, NKAIN1, DHX29, TEX2, EFCAB5, SH3BP2, MMP10, SMYD4, RHBDD1, PSMC2, RAB5IF, ZXDA, IFRD2, APOE, CD93, ATP1B3, CLN5, PRDX6, ZDHHC18, AHCTF1, SLC16A5, MRTO4, PPP1R3E, ERCC8, TENT4B, PPAN, PUS7L, ERN1, GDPD1, RIDA, IL36G, TTN, TEDC2, TUBA4A, HLF, BRD2, DUSP1, CIB1, ADRM1, PHTF2, PHKG1, NKIRAS1, SLC52A2, PIM1, MCTS2, RNASE1, TGM3, AKIRIN1, AMPD1, RPUSD3, TBCEL, GSTO1, AASDHPPT, SAYSD1, TMEM38B, ATG16L1, AFG2A, ZBED4, E2F6, PLB1, TMEM91, CRY1, HMGXB3, DNAJB2, PLEKHB2, BRME1, RDH13, POLR1B, PSMD2, NQO1, SLC20A1, GSDME, GEMIN6, COPRS, GRAMD1C, BEND6, LETM1, TMEM267, GPRC5A, SGSM3, TRIM17, RBM38, ATP8A2, TREML4, DEDD2, LSMEM1, MAK16, SLC1A2, PLAA, FLCN, SUMF2, ZMYND12, CHRNB2, RORA, SURF6, NOA1, DOHH, PTGES2, GGCT, MKX, SDHAF1, CLCN7, ITGA7, MLX, THEM6, SLC66A1, FAM180A, TAF1A, LGR6, SLC39A11, CLP1, GSTA4, NIF3L1, SLC35E4, CISD1, SLC35E3, GALM, SLC10A3, RND1, MCRIP2, TAF6L, SDAD1, CFAP184, SGF29, TIMM10, AMHR2, PVR, SLC20A2, DNAJC2, TEX14, BTBD10, SLC1A4, CCDC117, UROS, QRSL1, PROCR, LRRC8B, PRMT6, YARS2, ARHGEF6, BAZ1A, EAF1, GCH1, TMPPE, TECTA, DGKE, ACOT13, VMA12, MOAP1, NAGPA, PGM2L1, TMEM268, SEMA3G, TAGAP, WDR75, HMGA1, RNF157, TRUB2, EXOG, HSD3B7, TRMT2A, SIRAL1, EXOC3L1, SLC19A2, FEN1, TCIM, GCLC, YPEL5, CNBD2, MRM2, ME1, BOLA1, NPLOC4, TAF12, GEMIN2, HARBI1, AARS2, GDNF, STRIP2, PRDX1, PUS1, GALR2, H3C15, B4GALT7, DNAAF8, SERPINI1, PSMD14, PIK3R5, MED22, SLC16A13, MRPL12, GGA2, HYOU1, DDX18, SLC35F1, MPV17L, REEP6, HMOX1, ITPRIPL2, MCM2, RPGRIP1, MCM8, LMNB2, ORMDL3, RRP12, TXN, CLBA1, CFAP74, GSTA3, PTTG1IP, HGSNAT, ITGB2, FITM2, LAT2, RIOX2, CTSB, ITGB7, SLC11A1, FASTKD2, TNFRSF12A, SLC26A6, ZFAND2A, TRIM37, OBSCN, ATG14, MYH11, NABP1, GABARAPL2, CHEK2, RMP64, EEF1AKMT4, ATG101, H4C8, MSMP, MED28, DDN, FGFBP1, TARBP1, BTG3, ATP6V1F, MREG, CCDC171, SERAC1, FOXL1, CIPC, NXPE3, MFSD6, SHMT1, POLR1E, POPDC2, KAT14, SLC25A33, BPNT1, EPHA2, NOC3L, FLVCR1, MFAP3L, COQ10B, HEXB, TPMT, CRYBG3, MPZL3, ARPC5L, TBL3, IL20RB, ETHE1, PRKDC, NFATC2IP, NOLC1, ZSCAN18, MCM10, ZNF418, DDX31, UPP1, CCL25, PGAM5, ANGPTL6, CMSS1, CIAO3, COA7, SLC8B1, HTATIP2, SEMA7A, L3MBTL2, ATP13A4, ZNF697, CDKN2AIP, PPCS, SLC3A2, BEND3, SOAT2, GPRIN2, TALDO1, PLIN2, ATP6V1H, KCTD13, ACSBG1, GRTP1, SPAG4, EIF1AD, SUMF1, HSPBAP1, ZC3H8, GEMIN5, EPB41, PRSS16, DGCR8, CITED1, GTPBP4, MPHOSPH10, ATP10D, MTFR1L, SERP2, WFS1, PSMC4, USP31, DUSP28, LPIN2, CDPF1, TSLIG3A, GFER, DNAAF2, TCF23, PLEKHG6, LRP8, VEGFA, RAB20, CCDC137, CREM, CNGA3, SERPINE1, UPK1A, DNMT3L, ZDHHC14, LYRM1, LEPR, HAUS4, SYNGR1, PPIP5K1, GSTA1, CHCHD4, RRS1, NOP56, ABHD3, BAX, HOMER1, USP39, YRDC, CALR3, WNT9A, IER5, TXNL4A, LIF, AAR2, PLEKHA3, SLC16A11, RAP1GAP, WFDC3, ALPI, UBE2T, KLHL11, NOL10, SSTR5, POP5, OSTM1, WIPI2, GDPGP1, HELQ, NR5A1, RELT, TRIM69, FSD1, SLC25A19, RAN, TLE1, KLF5, TMEM185B, DGAT2, CCDC170, KLC2, SLC39A6, ARIH2, MRPL34, MRPL45, GFOD2, RAD51C, MEF2B, PECAM1, CHEK1, SBK1, AEN, HACD3, PPTC7, HSPA4L, BANP, NEU1, IL1A, ABL2, DDX21, PIGW, GALNT11, MCOLN1, CTSA, PLAUR, IRS2, GSS, CCDC85B, PIR, UBE2G2, ADGRA3, GRWD1, GPN2, PABPC1L, LIX1, DBR1, CDH24, BLOC1S2, TSPAN12, FRRS1, DHRS7B, CTSD, ITPA, DRC9, ZMYND19, ATF3, PRR7, KLHL10, FGFR1, SLC6A8, SRGAP1, CSF1R, WDR12, GP5, THBD, CCR1, CYCS, TSR1, SLF2, RSL1D1, PSMD4, TAF1C, OLR1, SLC35B1, PLEKHH1, MMP13, FAM220A, AHSA1, GSTA2, KIF2A, DERPC, SMCR8, URB1, SGPL1, SCO2, PHF5A, PEX11A, LY96, ORMDL1, NYX, ETS2, ZFHX2, RITA1, GBE1, FUCA2, PADI2, CCNJ, UTP20, LRRFIP2, RPP38, SAP30, STX1A, TMEM179, MMD, GRIN3A, CTSZ, PSMD5, FNIP2, VPS26A, ZNRD2, CTSL, ESD, EVPL, SETD6, TDRD6, MRPS18B, LGALS8, SPTBN4, PWP2, ENPP4, CFAP157, IL33R, BTNL9, RIOK2, NELFCD, BUD31, PLK3, PARS2, RRN3, HSPH1, SLC7A11, PINX1, DUSP4, IL4R, SINHCAF, RENBP, ABHD4, PTGS2, MFSD11, SLC35D1, PSMA5, DCUN1D2, IER3, MED29, RNF183, SLC48A1, RASGEF1B, PTPN22, ERO1B, NME1, CBR1, OLFM1, OPN3, PRKRIP1, GINS3, SPRYD7, WDR70, TMEM116, TAF13, ATM, NOL9, ZBTB40, GET3, PSMA1, NASP, DCUN1D4, ZIK1, PRSS36, ATP6V0E2, ELOVL4, DNAI4, HOMER3, DPP7, MRPL22, GTF2H1, ANKRD9, TIMM8B, ZBTB39, NR2C2AP, SNX11, PSMB3, LYAR, TBC1D2, GNL3, ZSWIM4, GABARAPL1, NLRP10, VPS37B, GML, CGAS, BAG1, NOP16, RCC1L, KDSR, CLN8, BCL2L15, PAFAH2, SLC38A7, NHP2, TATDN2, RXYLT1, ICMT, CYBRD1, UCK1, MON1A, CRNKL1, HSPE1, POR, DUSP3, MRPL16, FTL, ADORA2B, TMEM154, PLEKHO1, MYL11, ABAT, CEP76, LAMP1, PRRG4, DOT1L, MYDGF, OGG1, MOSPD1, RIBC1, TDRP, HSCB, ABHD6, LRRC51, SERPINF2, METTL13, SQSTM1, ST6GALNAC4, TMEM238, EIF2B3, NDUFB1, PRDM9, PPAT, KBTBD2, ORC1, WDR73, CTDP1, DNAJA1, LMTK2, ZBTB21, PSMD7, DEPDC7, PHOSPHO1, PCOLCE2, UTP18, FZD3, SEC11C, ABCF2, FGF21, GON7, PTGS1, NDUFAF1, IFRD1, PPA1, RAB11FIP1, SLC61A1, FAM186A, RAMP3, TRMT10C, JAGN1, SEC31B, TRIM27, MSANTD3, CCNE1, FBXO33, CRCP, TBR1, ANKMY1, CHPF2, ZMYM1, SMG5, SPRING1, SMOX, NPC1, TNS4, PCDHA9, JTB, FNIP1, PARVB, LAPTM4B, HDHD5, MMP3, FCSK, EFNA1, NOMO1, SLC16A10, TPST2, DNPH1, HGH1, PIGM, MICU1, PSMB5, KLK6, HSPA1A, PCGF6, INIP, PSMD12, VWA3A, COMMD2, NIBAN3, NHLRC3, VPS11, SLC40A1, ARHGAP22, EIF4EBP1, ALAS1, TMEM236, PITHD1, OSGIN1, CYSTM1, MAFG, EXOSC4, PLA2G4A, DNAH10, LAMC2, KPNA1, DNAJA4, HAVCR2, CYP1A1, GALNT7, EME2, CCDC124, UBLCP1, SLC16A1, GSTO2, DDIT4, CAGE1, GNPDA1, PHLDA1, PHC2, GALC, RHPN1, ALDH3A1, MAFF, KANSL2, SCCPDH, ETV5, TRMT44, H2AC18, GSTA5, PIH1D2, NOCT, CD300LB, NOL8, CTSW, SMG8, GRPEL2, FHDC1
